Paper: PMC12741918
Gene lists read by software from the paper's tables and supplementary files (Rummagene). Names were converted to human gene symbols, whatever the organism studied; row order is not kept.

Column: ALZ-21-e71054-s003.xlsx-S4-Unnamed_5; ALZ-21-e71054-s003.xlsx-S19-regression_results_longitudinal_outcomes_in_EMIF
Genes (56): CUTA, SERPINA6, BTD, RELN, KIT, LSAMP, PCDH17, CADM2, MAG, NPTN, TMEM59L, EFNA1, PTN, CNTNAP4, TAFA5, CST3, RGMA, DNER, CTSL, NRXN3, WFDC2, SCN4B, SERPINA4, SPOCK1, FGFR1, C8G, MOG, MIA3, RBP4, IGFALS, NFASC, APP, PENK, ZP2, B4GAT1, OPCML, OLFML3, AZGP1, ADGRL1, PEPD, ATP6AP1, THY1, CANT1, JAM2, PTPRZ1, CLSTN1, APOA4, PRNP, CDH8, CYCS, CNTN1, CGREF1, TNFRSF21, USH2A, CACNA2D2, CLSTN3
